Paper: PMC4006227
Source: Rummagene, which extracts columns of genes from supplementary tables. Genes are given as human symbols even where the study used another organism, and not in the table's order.

Column: peerj-02-361-s004.docx-0-Unnamed_0; peerj-02-361-s003.docx-0-Dataset
Caption: are shown. Letters (A–F) correspond to the key nodes included in Table 1 and **Table S4**  Support for key nodes in galliform phylogeny based upon analyses in PhycasLetters refer to the clades labeled in Fig. 4. Values are posterior probabilities estimated when polytomies cannot be sampled (to the left) or can be sampled (to the right). Posterior probabilities ≥ 0.5 is indicated in bold and dashes indicate that the clade of interest was not sampled. In all cases the value reported is the proportion of times the clade of interest was sampled; clades with a posterior probability > = 0.5 may not be present in the extended majority rule consensus tree  Click here for additional data file
Genes (14): RHO, CALB1, HMGN2, CLTC, PCBD1, CLTCL1, MT-ND2, CHRNG, ALDOB, GAPDH, FGB, EEF2, CRYAA, HSP90B1
